Paper: PMC8172208
Gene lists read by software from the paper's tables and supplementary files (Rummagene). Names were converted to human gene symbols, whatever the organism studied; row order is not kept.

Column: MGG3-9-e1608-s001.xlsx-Sheet1-Unnamed_3
Caption: carry single mutations that are not specified according to the types of mutations (Table **S1**)  Table S1  Click here for additional data file
Genes (50): ABCA1, ADGRG1, AGL, ANO5, ARSB, ASAH1, ATP13A2, BRCA1, BTD, CA2, CFTR, CHEK2, CLN5, CNBP, COL6A1, CTNS, CYP21A2, DCTN2, DNAJC21, DSC3, G6PD, GAA, GALNS, HBA1, HLA-A, HOXC13, HSD3B2, HSF4, KIF1A, KRT1, LCT, MECP2, MEFV, METTL5, PAH, PANK2, PCCA, PIGT, PKHD1, PROP1, SIGMAR1, SLC10A1, SLC25A22, TTBK2, TTN, TYR, USH2A, VARS2, VSX2, XDH
